Paper: PMC11366950
Gene lists read by software from the paper's tables and supplementary files (Rummagene). Names were converted to human gene symbols, whatever the organism studied; row order is not kept.

Column: ijbms-27-1276.nxml-Table_S2-Symbol
Genes (80): HNRNPA2B1 TRMT61A NSUN7 METTL14 FIP1L1 FBL TRMT6 ZC3H13 NUDT21 CSTF2 RRP8 CSTF3 METTL16 CPSF3 NAT10 NSUN4 CSTF1 DNMT3B TET2 ALYREF PCF11 NOP2 PABPN1 METTL6 NSUN3 YBX1 CPSF6 PUS7 TET1 PUS10 ALKBH5 CMTR1 TRMT10C CPSF4 RBM15 NSUN6 WDR33 CPSF7 METTL1 LRPPRC FTO METTL3 YTHDC1 HNRNPC TRUB2 RNMT METTL8 WDR4 VIRMA DNMT3A TRUB1 ADARB2 DNMT1 TET3 SRSF2 ADARB1 FMR1 ALKBH1 RBM15B WTAP CPSF2 IGF2BP2 IGF2BP1 NSUN5 YTHDC2 TRDMT1 CPSF1 PUS3 IGF2BP3 YTHDF2 CFI ALKBH3 CLP1 THUMPD1 YTHDF1 PUS1 YTHDF3 ADAR NSUN2 RBBP6
